Paper: PMC5287313
Gene lists read by software from the paper's tables and supplementary files (Rummagene). Names were converted to human gene symbols, whatever the organism studied; row order is not kept.

Column: khvi-13-01-1227900.nxml--Gene
Caption: clustered into early (day 2), intermediate (day 7), and late (day 14) expression biomarkers (**Table 4**)  Top biomarkersGBP4MT1XANKRD22CCL2BST2LIPATRIM14CCR1PSMA5PPM1KSHISA5C18orf49IGJIGL@IGHMTNFRSF17TXNDC5NDUFA5CMPK2RSAD2DDX60EPSTI1HERC5LY6ERTP4XAF1
Genes (73): CD3D, OAS2, IL1RN, IRF7, PRKCI, PSMA4, UBR1, IGL, UQCRQ, COX7B, OAS3, CXCL8, BIRC3, TLR7, STAT2, COX6C, PSMC6, FYN, DDX60, USP16, HSP90AA1, IFIT2, IFIH1, DHX58, YWHAQ, SOCS1, UBE3A, EIF4A2, IFITM1, EIF3E, UQCRB, COX7A2, BIRC2, IFIT3, ATP5PF, PPA1, EIF1AX, USP1, NDUFA6, USP47, CAMK4, RIGI, EIF2AK2, IL7R, ITK, IL6ST, ITGA4, ITGB1, PSMA3, ISG15, IFI35, ATF2, RRAS2, CSE1L, TNFAIP6, CCR1, KLRK1, STAT1, USP53, ZBP1, RAN, UQCRH, PIK3C2A, CD28, RPS6KB1, NRAS, EIF4E, MX1, OAS1, IFIT1, RANBP2, CXCL10, TNFSF13B

Column: khvi-13-01-1227900.nxml--Gene_symbol
Genes (25): LY6E, CCL2, CCR1, ANKRD22, IGL, JCHAIN, HERC5, NDUFA5, CMPK2, EPSTI1, TNFRSF17, ZCCHC2, BST2, RTP4, TRIM14, RSAD2, MT1X, TXNDC5, PPM1K, PSMA5, XAF1, SHISA5, DDX60, LIPA, GBP4
